Paper: PMC7859435
Gene lists read by software from the paper's tables and supplementary files (Rummagene). Names were converted to human gene symbols, whatever the organism studied; row order is not kept.

Column: Table_3.DOCX-0-Primer
Caption: 1 min and 95°C for 15 s. The RT-PCR primer sequences are presented in **Supplementary Table 3**  Click here for additional data file
Genes (8): EDA, SZT2, ARAF, DCT, TCF7L1, GAPDH, GSTA4, WNT10A
